Paper: PMC12863867
Source: Rummagene, which extracts columns of genes from supplementary tables. Genes are given as human symbols even where the study used another organism, and not in the table's order.

Column: medi-105-e47357.nxml-Table_1-Gene
Genes (10): ALB CASP3 EGFR GAPDH IL6 INS NFKB1 PTGS2 STAT3 TNF
